Paper: PMC10013475
Source: Rummagene, which extracts columns of genes from supplementary tables. Genes are given as human symbols even where the study used another organism, and not in the table's order.

Column: Table1.DOCX-0-1
Caption: Click here for additional data file
Genes (21): STUB1 SYVN1 UBE3A RNF31 ATXN3 UBR5 USP19 UBA1 YOD1 HACE1 OTULIN PRKN WWP1 UBE2W SKP1 TRAF6 CUL1 UBE2K UHRF2 PJA1 USP14
